Gene lists read by software from the paper's tables and supplementary files (Rummagene). Names were converted to human gene symbols, whatever the organism studied; row order is not kept.

Genes (8): AKT1, AQP1, AQP4, AQP7, GAPDH, IL6, JUN, VEGFA
Column: main.nxml--Gene_name; mmc9.docx-0-Gene_name
Caption: positions in the process of treating CHF with SWTX. Further details are provided in **Table 5**  The basic information on the key targetsAKT1IL6JUNCASP3VEGFA

Genes (5): AKT1, CASP3, IL6, JUN, VEGFA
Column: main.nxml--Abbreviations
Caption: positions in the process of treating CHF with SWTX. Further details are provided in **Table 5**  The basic information on the key targetsAKT1IL6JUNCASP3VEGFA

Paper: PMC10696208
